Gene lists read by software from the paper's tables and supplementary files (Rummagene). Names were converted to human gene symbols, whatever the organism studied; row order is not kept.

Genes (29): ADORA2A, AKT1, BACE1, BCL2, CALM3, CASP3, CASP9, CYCS, CYP2C9, CYP3A4, DRD1, ESR1, FOS, GSK3B, HIF1A, HMGCR, HSP90AA1, JUN, MAOB, MMP9, PDE10A, PPARG, PTGS2, RELA, SLC6A4, SOD1, STAT3, TGFB1, TP53
Column: medi-103-e40726.nxml-Table_2-Gene_name

Paper: PMC11688029
